Paper: PMC6222927
Gene lists read by software from the paper's tables and supplementary files (Rummagene). Names were converted to human gene symbols, whatever the organism studied; row order is not kept.

Column: molecules-23-02607.nxml--Organism
Caption: responsible for the confusion in biological roles attributed to these enzymes; as illustrated in **Table 2**  Substrate specificity: preferred N-terminus amino-acid for a selection of M1 aminopeptidases [1]APNAPALTA4HTRHDEPSAIRAPAPBERAP1ERAP2RNPL1APQAPOPfAM1PepN
Genes (8): AOPEP ENPEP ERAP1 ERAP2 LTA LVRN RNPEP TRHDE
